Paper: PMC7719961
Gene lists read by software from the paper's tables and supplementary files (Rummagene). Names were converted to human gene symbols, whatever the organism studied; row order is not kept.

Column: mmc1.xls-Cluster_markers-gene
Genes (2248): COTL1, TMEM8B, CYBRD1, ZNF296, CPNE5, CACHD1, PODN, MT1E, NAPSA, C12orf42, TMEM233, DIPK2B, GUCY1A2, PDZK1IP1, HECW2, IL27RA, MCAM, GPR171, GDF15, LGALS3BP, HRK, BRI3, ITGA1, LRRC17, IL34, HPX, H4C14, SPI1, PRDM8, CDH19, HSP90AA1, CKB, CADM3, CDH6, CXCL11, BASP1, UGT2B4, TCF4, IGSF23, EMILIN1, CPE, MAPT, CYP2C9, EMP1, KCNJ2, H2AC25, NPIPA5, NRIP3, CYP3A4, KAZALD1, GRAP2, P2RY10, CYP2E1, JSRP1, TSPAN5, KRT81, CST1, CYP51A1, MNDA, CCL4, DNAJC28, TWIST2, ADIRF, ZG16B, TRAF1, TENT5A, ANO8, ZC3H12D, NTRK2, SOD2, FOXF1, NUSAP1, FHL2, RAB6B, TNFRSF25, UBE2C, CSF1R, SRGN, PIK3C2G, PLAC9, DNAJB4, XCR1, EMID1, CDK1, FCGR3A, KCNJ11, BNIP3, INSR, RUNX3, TM4SF18, SPON1, PLA2G2D, SLC17A1, ABI3BP, C5, DNASE1L3, ARL10, ATOH8, ABCA10, FST, ZNF324B, G6PD, IGF2, P4HA3, ASGR2, FFAR2, SYTL2, FAM167B, JAG2, SCGN, HMMR, LILRA5, CLBA1, COL1A1, USP21, SFN, ZNF697, ECRG4, ACP5, IL1R2, CES2, ESRRG, DDIT3, APOA2, LGALS2, TSC22D3, CD34, ABTB3, CD6, RFESD, PIM2, TMTC1, SERPINF1, C1QTNF3, FCER2, C19orf33, ACTN1, JAM2, PTCRA, HCST, ITIH3, LYL1, KCP, F5, GUCA2B, CCR5, GPR42, TIMP1, ANPEP, ZSCAN5A, VMO1, MFAP4, EFNB2, ANKRD65, ZFP36, PGBD5, TNFRSF9, FYN, RNF32, SSTR2, SIRPG, TMEM204, ADAMTSL5, SDC4, ACTB, ITM2A, RASD1, FOSB, LILRA6, FAM107A, ZNF784, PDE4B, RORA, LPAR6, AGR3, DAB2, MT1H, CD24, PTTG1, VTN, CD53, FPR1, IZUMO4, PTGDR, TMIGD2, FGL1, ACTA2, FILIP1, GPR39, ZBTB8B, LTC4S, HHIP, CYP11A1, FABP3, THBD, SKIDA1, INSIG1, ABCB4, RASL12, PLTP, SATB1, DSP, ANKRD9, RAPGEF4, AKNA, ITGAL, LEFTY1, ANTXR1, CD300LG, ANKRD28, NCR3, SERPINA4, APOC2, ZNF789, RLN2, COL6A2, C8orf88, PLCH2, OLAH, GLIPR2, MBOAT2, MS4A6A, CYP3A5, WASF1, ICAM2, BTBD8, CHN1, GNA15, ADAMTS4, CCN1, CTLA4, FCAR, SNCA, GOLGA8N, CIBAR2, AMFR, LDHB, UGT2B11, RNASE2, SPOCK1, SOCS1, PLAT, JCAD, VEGFC, ADAMTS12, DOK2, AMBP, GAPT, EGR4, UPK1B, ELN, CPB2, HSPB2, SLC17A4, CD2, ZC3HAV1, AEBP1, FXYD3, CCDC30, FIBIN, CD226, CD1E, ZAP70, CYP2A6, CNOT6L, CFHR1, GJA1, CTSK, TBC1D4, CCDC136, APCS, MRC1, MMRN1, GPNMB, MUC13, CXCL5, LOXL2, PCDH12, TXK, DLC1, FERMT1, SNPH, NR4A1, ITK, PGAP1, ABCC3, HTRA1, GSTP1, TAT, CLIC3, KLHL17, ADPRHL1, TSPO2, NNMT, C16orf54, CCL3, ADAM12, ABCC9, CCL23, HBM, FBXO2, HCLS1, PTGIR, TCL1A, TSC22D1, SLAMF8, CYP46A1, PIK3IP1, TFPI, ZNF93, SERPINA5, NDNF, POSTN, MT1X, CD200, PI16, IL32, MAFB, C1QA, C1QC, DHRS9, TYMP, SCD, ARRDC3, AGT, PDE1B, VEGFD, KCNE1, TRIM29, COL13A1, ANXA4, TNFRSF13C, ALDH1A1, ONECUT2, IFITM1, SEMA3D, SOCS2, MYC, EPSTI1, PLEKHB1, OSBP2, CRYAB, EFHD1, AQP1, RBP7, FCGR1A, ZNF311, C1QTNF1, SLFN12L, MICALL2, MEIS3, S100A2, LUM, CXCL10, AHSP, ICOSLG, SYCP3, EFEMP1, KLF10, GPX2, FCGR2B, ADH1C, CCL5, SULF1, C3AR1, CD52, CXCL3, KRT19, CSTA, SIGLEC1, SLC6A4, ARHGEF16, CLDN10, SAMD10, TESPA1, CPXM2, WNT5A, C22orf15, GC, SPARC, FBN2, COL6A1, LIFR, KLRC1, ARL15, CES1, UBASH3A, AQP9, TNFSF13B, CAVIN2, ANGPT2, HOPX, CHMP1B, DYNLT4, ENPEP, CDH11, MMP19, PCP2, ADH1A, RPS4Y1, PIK3R2, ADAMTS6, INHBE, SIRT4, KCNAB3, FCN1, AGXT, CD93, FILIP1L, LMOD3, NSG1, LDLRAD4, ANG, KLF4, BCL2A1, PYGO1, CCL8, PDK4, CD96, IL5RA, SYNPO2L, DUSP1, ADH4, CD70, NLRC3, SOX9, ZNF341, RDH16, KRT86, COLEC11, ARPC1B, NR0B2, RGL4, AQP3, PALM2AKAP2, WNT5B, UGT2B17, TMEM169, HSPA6, PHLDA1, ESM1, CD48, TMEM71, TMEM119, MDK, FOS, COL6A3, COL8A1, CNKSR3, DBNDD1, OLFML2A, WNK2, SLC6A6, MUC3A, SPIB, RBMS3, WDFY4, PSTPIP1, IFIT2, SLCO5A1, LRFN4, GPR18, AZU1, NDRG1, TNFSF8, IL6, TGFBR3, MYOM1, OVGP1, PKIB, LYVE1, LIMS2, RASAL3, TUBB4A, SAA4, KCNJ14, CLEC9A, P4HB, NPR2, TPPP3, CCDC73, BAIAP2L2, PAX5, DIRAS2, TUBA4A, IL20RB, SGK1, RUNX1T1, PPME1, NPW, C12orf60, TINCR, FOLR1, CXCL12, GPR174, LECT2, C9, HAPLN3, PLPPR1, POU3F1, ZFAND2A, PLOD2, TMSB4X, SERPINF2, AK7, ALDH3A1, FGF7, TMEM176A, BTG2, CPVL, CDC20, SMOC2, FSTL3, IGSF10, SLC22A1, ANO5, MDM4, MKI67, PAG1, TACSTD2, TRIM60, CCNB1, MMP2, CAPG, LXN, ABCC4, GMFG, ERMN, NPFFR1, ISYNA1, ATP1B2, CD80, MORN3, PLA2G7, CEP85, SCGB3A1, NEB, YOD1, ANKRD23, SRSF12, KPNA2, RERG, CDO1, GNG2, MATK, PADI2, GSN, GEM, CA9, ITM2C, RIN2, ETS1, ZNF517, C1orf162, LILRA4, CXCR3, GIMAP1, PLXDC2, DOC2A, ZNF483, FTCD, INHBB, ZNF423, FBLN1, SHD, AADAC, DSTN, DERL3, NRG4, IRF1, KLRD1, ARL4C, PCSK1N, AIF1L, BEX1, LILRB4, ANKRD24, PTPN22, MRC2, ENPP2, MMP7, CYP1B1, VWF, HLA-DQB2, GATA2, F2, CTSH, CMPK2, ADGRG3, ARG1, SCNN1D, CATSPERB, FCRL1, MAT1A, ACTN2, TCF7, KANK3, DUSP5, GJA4, SERPINA1, CD244, P2RY2, ADAMTSL3, CYBB, ZNF331, BMP5, IL33, SERPIND1, LST1, ZNF215, APOLD1, APOBEC3D, FMNL1, KIR2DL3, PALMD, C1orf54, ODAD4, OTUB2, PCSK5, ZBTB32, CLTRN, MROH2A, NR2E3, RSPO3, COL4A1, CASS4, MAP1LC3B2, TRIL, SFRP4, GCNA, SESN3, NMU, NQO1, GZMK, NRIP2, CRTAM, SPN, LARGE2, SMIM22, AIFM3, SLC4A10, ICAM4, STAT4, TMEM88, UBAP1L, UFSP1, SYNPO2, SLC4A1, GCK, NELL2, SEMA7A, CRISPLD2, CHIT1, HPGD, TF, IL3RA, MAK, ACKR1, HYAL2, RAB3C, H1-2, SPECC1, ZNF540, STKLD1, TIMP3, THEMIS, TUBB, CLEC12A, MIOX, FPR3, SAA2, FUT3, ZNF443, KNDC1, RCAN2, GZMH, LGR5, PRF1, LY9, TBX21, GPBAR1, ITGA7, LYPD6B, PRC1, LMO7, HSD17B11, DENND2A, GMPR, HPR, PCLAF, S100A11, ITGAD, SPDYE3, FECH, OLR1, CTSS, CAB39L, RNF207, GGH, GPR85, ZFP82, PRSS8, EREG, MT-ND5, WFDC3, CDC25A, C1QB, HES4, GPR65, ANKRD1, DUOXA2, CD22, CBLN4, ZFP36L2, REM1, TUBA1B, ADM, TREM1, TM4SF5, RASGEF1B, NFKBID, ANKRD22, CD247, GPR132, PI3, P2RY14, EZR, RADX, CXCL9, S100A12, S100A8, KLHL6, PRSS3, LAT, PPP2R2B, TFF1, H1-3, IQANK1, ACSL6, H2AC4, STMN1, CA1, PHGR1, SCIN, TLL1, ARHGAP29, PLA2G2A, ASPN, GPM6B, CD14, ZEB2, PGM5, S100A14, AKR1C4, AKAP12, CYP8B1, SPRY1, CLSTN2, CTSW, FBP1, ZNF185, RGS1, S100A4, ZNF709, GADD45B, EPB42, CIMAP1C, C19orf18, IL18RAP, SLC5A1, ZMYND10, KIR2DL4, TMSB10, NTS, SSR4, ADAMTS9, SMIM24, IGFBP4, DSG2, LILRB5, ANGPTL3, GPSM3, COL19A1, PTP4A3, TGM2, SULT2A1, TEC, EPCIP, ILDR2, SQLE, ZWINT, PRSS16, TNFRSF11B, PLPP1, MAP3K7CL, FKBP11, NOTCH4, ADAM23, CSTB, DMKN, RCN3, PLAUR, TFR2, CRYBB1, S1PR5, XCL2, TTLL1, RASIP1, TGFB2, FGG, INKA1, HRG, FAM241B, ARHGAP9, A1BG, OTOA, C10orf143, CLU, RASL11B, SIT1, CSPG5, TGFBR2, PSMA8, GAPDH, CREB3L3, APLNR, PCOLCE, LAMP5, SCN8A, ADAMTS10, S1PR4, CLDN11, ENG, APOD, HBD, ASPM, HLA-DRA, NMB, CHST1, S100A9, SLC7A5, GPC3, H1-5, RUBCNL, MUC5B, CR1L, CARD14, TAL1, LIMCH1, LTA, TRIM10, SERPING1, TRAT1, GNG11, HLA-DRB1, SPIRE2, SIDT1, CD55, SLC11A1, COL5A2, ARPC1A, FTH1, SRPX, S100P, MARCKSL1, GCHFR, RAMP1, CLEC10A, ACVRL1, NCS1, TMEM236, HSD17B13, SVEP1, MCM7, SFRP5, FABP4, ADAMTS2, ANKS1B, PDGFA, H2AC17, FSCN1, SLC2A3, FCER1A, BTG1, CABCOCO1, ITIH1, TMED6, FBN1, TCIM, PHACTR1, PRMT9, IKZF3, DOK6, FOLR2, ALOX5AP, MAF, TNFAIP3, RUNDC3A, CYP2D6, VIPR2, CRYBG2, OLFML2B, EFNA1, RBP1, SNX22, PRKX, FAM162B, TMEM45A, RBP4, CPNE7, H2BC9, RAB42, PTGER4, MC1R, NBL1, MZB1, IGSF22, NKG7, FAM234B, CFHR5, CA2, RNF212, RGS2, WFIKKN1, POU2AF1, DNAAF1, ERP27, SYTL3, INMT, BIN2, HMGB2, TFPI2, KLF6, STX11, PTN, P2RY6, CTSC, PPP1R3F, SLC29A4, DPT, EGLN3, SASH3, SLAMF1, P2RX1, PDE6A, CYP27A1, ANKRD44, MYO18A, SAA1, PTPRG, IL18, MAS1, LBP, PLEK, ALPL, PTGDS, FAM177B, ACE, KYNU, ACOXL, GRN, CST7, RRAD, MN1, ZBTB16, INHBA, TTC12, CYYR1, MUC1, PDLIM3, TAGLN, CD5, SLC22A4, HEY1, PBX4, PSAP, C2, YPEL4, PCK1, TOP2A, CNIH2, AKR1C2, ZNF554, IL1RN, SFTA2, HERPUD1, ATP13A4, GBP5, ZDHHC11B, PLAAT4, APOA5, CD1B, ZNF471, MUC12, CD36, NR4A2, MCF2L2, PCDHGA8, CYP17A1, ICAM1, MOXD1, PDE10A, CDC42SE1, CD28, OSM, TPX2, HLA-DQB1, ASTN2, MMRN2, PMAIP1, SYCE3, ZBTB26, DBH, IL26, SAMSN1, NR2F1, PHKA1, CRP, LDLRAD2, BACH2, SPMIP8, HSPB6, SPP2, FAM124A, TMPRSS9, FFAR3, CXCL6, SLC10A5, SLC16A6, RHEX, FGGY, XCL1, PYHIN1, FASLG, C11orf65, AGTR1, ARAP2, ECM1, HMGCS2, ADGRF5, KISS1, ZNF683, EVI2A, CD1C, SLC26A4, CPS1, TDO2, ACOT1, WIPF1, POLN, IGFBP7, CYTIP, PTGR1, IFNG, MT1G, FAM209B, FAM43A, FZD7, DKK3, VEGFA, HP, FLT4, RTKN2, CFH, TMEM255B, LGALS3, SYT8, LTBP4, CCRL2, ELF3, PARP8, PDCD1, IRF8, F2RL3, ELMO3, KCNH2, CARD16, LHX6, DCN, OIP5, DCDC1, EMP3, NGFR, KCNE4, TAS2R14, MT1A, DDX47, NR2F2, LCN2, HARBI1, NCR1, RILPL1, RNASE6, BCL2L15, TAGAP, RHBG, DENND1C, GPR34, ATP5MF, ROBO4, LGMN, LDB2, LRRC32, WDPCP, PRAP1, TNNC1, CDKN1A, FADS1, BARX2, NEK8, AHSG, TMEM200A, TRABD2A, GOLIM4, CD37, STC1, SOX17, SMIM5, BHMT2, RAC2, MYLK4, IFNL1, NOD2, CFTR, CTSE, WFDC2, CITED2, FAM111B, MYH11, ADGRL4, DNM1, HNRNPH1, SLC25A21, ACSM2A, FGA, CLEC14A, DYSF, CCL3L3, SPX, ID2, SERPINC1, CD7, CAMK2N1, EGR1, GNB2, BCL11B, TTBK1, HTR2B, PASK, MYL4, COL18A1, LAPTM5, SOX18, G0S2, AKR1B10, TNXB, BBS1, SHISA3, H1-1, NUDT11, AZGP1, EFEMP2, C4BPB, KCNJ15, EMB, USP44, COLEC10, CNN1, EGFL7, SGCD, HEYL, SLA, DUSP9, FCRL5, ALDOB, PALLD, LRG1, BRSK1, SH3BGRL3, RAB30, ESAM, PLCXD3, ANGPTL2, SPARCL1, CYP2C8, ITGAX, DISP2, KSR2, HGF, TNF, LAIR1, MYL9, KRT7, PLD4, JUN, SPON2, IKZF1, GPR141, PLAC8, CD83, LAMB3, TOB1, KCNK17, NLRP3, JUNB, AKR1B1, MT1F, CD163, SLC51B, FLNB, SLC40A1, CDH2, GOLGA6L9, S100A6, SPINK1, SKAP1, BIRC3, RIPOR2, MAB21L4, CD68, GLUL, C1R, MT-ND1, TLE6, PRKN, HMBS, DTHD1, STOM, ANXA13, APOBEC3C, SEZ6, SEMA3F, PDE2A, THRSP, ARMH1, DCXR, FGB, CD27, UTS2B, CLEC5A, RAMP3, EBF1, AXL, RGS10, CXXC4, FMO3, HAMP, E2F8, SNORC, ID4, H4C3, NLGN2, A2M, CA3, ZNF831, DNM3, PLA2G5, CEACAM6, C3orf70, RGS3, SH2D1A, CD40LG, ITGB6, CDKN3, CCDC3, RHCE, PRCP, NFASC, KNG1, CENPF, PHLDA2, KLRK1, LAIR2, PDPN, FCRL6, YPEL1, MMP1, SELE, CFD, SGCA, SYNM, HLA-DQA1, APBA1, IGLL1, CTSL, LSAMP, LBH, SLCO1B1, IGFBP6, GINS3, EGR2, DRC2, LOXL1, TRDMT1, TSPAN8, NPR3, CCDC102B, PLG, TINAGL1, TSPYL2, NCOR2, ANXA1, CST3, EFS, FCGR2A, LAMA4, HPD, FBLN5, KCNK12, CLDN5, SUSD3, ARHGAP15, LCP1, CHI3L1, PLVAP, TFF3, CRIP1, LTB, NHERF2, HMOX1, TTC16, TFF2, SLIT3, RASEF, PCDH17, C4A, PADI4, ATP1B1, DMC1, UPP1, DDT, HLA-DPB1, ZNF425, ZNF525, LOX, RFLNB, SLA2, GZMB, CSPP1, RNF152, MOSPD1, CCL17, CLEC2B, VAMP5, MT-CO1, ASGR1, VSIG1, PTGER2, PPP1CB, FXYD7, PERP, RETN, CFP, SOD3, LAYN, LGALS1, KIF4A, CR2, KRT8, ZNF169, TMEM45B, RYR1, CXCL1, VSIG2, OAZ2, TTN, CTSD, MECOM, NIPSNAP3B, CAMK4, PRSS22, ARHGAP30, NEK5, ABCA6, DPEP1, F12, PLA2G4C, CNFN, LGALS4, ADGRA2, TEK, CCL4L2, HLA-DPA1, GATM, PROC, FLT3LG, STEAP4, PCNX2, CRIM1, HCK, SLC2A2, FCMR, BEX5, CCNB2, KLHL4, PARP15, LBHD1, C8G, C8orf48, JAZF1, SELL, IL10RA, TREM2, HMGA1, CTNNB1, TIGIT, CCN2, TMEM100, MATCAP2, ADAT3, SELP, IRAG2, CCDC146, CD3D, CP, THBS2, GATA3, MALL, RGS16, ABCD2, CD9, PDGFD, MICAL2, PTPRS, EDARADD, ZNF385D, HMGCS1, KMT5C, CALCRL, ZNF277, APOC1, CBLB, TLE4, B3GALT2, MYO1G, C12orf75, IL16, GPR4, PFN4, RARRES1, TYMS, CXCL13, CLDN4, TRIM22, APOC3, PON1, MFGE8, TNFAIP2, IL2RA, ANLN, MT-ATP6, PAH, DNAJC5B, HSPG2, CDH13, PMF1-BGLAP, GSTA1, ZNF334, GIMAP4, FBXO27, SDC2, SLC2A5, BCL11A, TNFSF11, ARHGEF1, CCDC134, AMIGO1, ANGPTL6, FOXP3, PLPP4, IL10, PDLIM4, ALAS2, ID1, CXCL2, HCN3, DNHD1, MYCT1, PDZD4, CRIP2, BLK, ITGBL1, ACTG2, CD63, CCL16, AURKB, CYTL1, DCDC2, HILPDA, KIT, MMP23B, CD72, TIMD4, IER2, RPS29, PLCG2, FAM13C, PIGR, GPIHBP1, MYH7B, CYP3A7, COX7A1, CCR7, ERRFI1, REL, CMC1, MYCBPAP, F3, CCL20, SIGLEC8, PGF, CEACAM19, HMGN2, HBB, LIPA, UCP2, GGT5, ZDHHC15, CEP72, PHKG1, SCX, NPC2, COL12A1, TGFB3, PODXL, GNRH1, EOMES, ACSM2B, TPM2, STAB1, RNF150, BAAT, XKR4, FYB1, MEX3B, C4BPA, ZNF17, APOA1, C11orf96, SH2D2A, CD248, KLK1, CRABP2, PCDHGA2, HAND2, QSOX1, FCER1G, MT2A, SLC12A2, S100A1, GZMM, KIF12, TNFAIP6, SORBS2, ZNF280B, TTC36, CRHBP, ZFP57, PECAM1, KCND2, FCRLA, LAMC2, SLC14A1, NBPF26, ITGB2, GIMAP7, SUCNR1, CD160, LSMEM1, GJA5, NUF2, THY1, IFI27, C5AR1, CD3E, PKHD1, CLDN7, MYBL1, HLA-DOB, JAKMIP1, CD8A, KRT18, FGR, JAG1, ASPH, COL5A1, SAMHD1, LTBP1, PKDCC, CLDN3, NOTCH3, GABRP, FXYD1, SDK2, APOBEC3H, UST, COL3A1, ATF5, LYST, HEMGN, MAST4, SPOCK2, IGFBP1, H2BC12L, RPGRIP1L, S100B, HLA-DMB, TRAF3IP3, COXFA4L3, IRF7, CCL2, BPGM, APOM, IFI44L, ACVR1C, HRC, SEMA4D, GLB1L, BNIPL, RAB3B, FN1, C18orf54, LIMD2, ALB, TASL, ZFP28, CXCL8, WDHD1, ZNF737, ANGPTL4, ANKRD37, KCNMA1, DNAJA4, CNN3, ITGB1, CXCR5, MEIOC, CNTNAP3B, SERPINA6, H1-4, GARNL3, STK17A, BGN, GPR68, ADH1B, CYB5R2, ANKRD6, MPP1, REG1A, CHML, HLA-DMA, ADGRE5, DRAXIN, LYZ, PTPN7, KL, BAIAP3, SERPINE2, GSTM5, MGST1, FRZB, GREM1, RARRES2, IL7R, JCHAIN, CCND1, TMC8, SPINT2, TYROBP, PITX1, PTPRC, CFHR3, MT-CYB, RAMP2, KCTD14, AREG, SULT1E1, AHNAK2, ARHGEF15, UTS2, EFHB, TM4SF4, LSP1, S100A16, NGF, MEST, HK2, SLC28A2, ST8SIA1, ZNF80, MS4A7, BANK1, PRSS23, MSR1, MAL, ERO1A, TM4SF1, TIE1, SOCS3, SLC2A1, ADAMTS5, C7, HSPA1B, DKK1, TPSAB1, PRDM1, SEMA3G, CHRNA1, SLC4A8, PPBP, OSGIN1, RASGRP1, ISG15, TK1, TNFRSF18, ZNF625, COL1A2, NPDC1, SERPINE1, SLCO2A1, H2BC21, TCAP, FCN3, TSACC, MCOLN2, INPP5D, CFAP70, CHRNA10, FRMD3, TMEM108, ADAM8, LAG3, GMFB, MASP2, C1S, TXNIP, HAP1, ABCA9, TMEM176B, PLIN2, GBP2, TNIP3, CALD1, CFAP119, ATF3, IGFBP5, TTR, CCL18, TBX19, CELF2, TNFRSF1B, CCL14, LPL, MMP9, NRG1, CCND2, ACAP1, B2M, TNFAIP8, PTPRB, PPP1R16B, PTPRE, IL2RB, ORM1, TP53I11, CYP4F22, MT-ND4, NATD1, AKR1C1, SOX4, ADCY4, PIWIL2, H2AC18, SYTL5, MT1M, GTF2IRD1, ZNF837, NUAK1, S100A10, CLEC11A, BAG3, FHIP1A, MLXIPL, FLT1, SCGB2A1, RBP5, TGM1, MSLN, PRTG, PPM1E, AIF1, SPATA20, SERPINB9, KLF2, E2F2, RNASE1, SAMD3, ERG, SDCCAG8, EPHX1, CCL21, VPREB3, HBA2, RGCC, POU2F2, APOB, RND1, ADRA2B, LEF1, RHOH, FAM110D, IL2RG, EEF1A1, MCEMP1, CD3G, H2AZ1, COXFA4L2, PAGE5, LCK, HEG1, CSRP2, CDH5, DEFB1, MARCKS, UGT2B15, PRELP, TMCC2, NUPR1, KLRB1, NEURL1B, LAMC3, EDN1, JAML, CBS, H3C6, SOX7, ADAM33, KRT23, H4C2, MT-ATP8, HBA1, ID3, CLEC2D, AIRIM, F2R, SLC44A4, RRM2, MB21D2, CPXM1, VIM, TM7SF2, GPRC5A, C3, SDS, SLC6A8, MYLK, SCRIB, CST6, SPP1, MUC6, PRKCH, RASL11A, FANCE, ITGA10, CD200R1, DUSP4, POU6F1, SCML4, KLRC2, HOXA1, PCDH18, ERFE, PLAU, APOBEC3G, UBE3D, RLN1, FHL1, HSPB1, DDIT4, SELENOP, EDNRB, ADAMTSL2, SCARF2, INPP4B, LTBP2, IGSF6, PMP22, PPP1R3C, ABL2, HAVCR2, NKD1, FABP1, CTSZ, SLC1A7, DNAJB1, IL1B, SNAI1, CYP4F3, KLK10, CCDC80, KLRG1, APOH, ARG2, MT-ND3, HBEGF, SERPINH1, NFKBIA, TENT5C, KLRC4, THBS1, SLIT2, CREM, CAPN8, SLC34A2, FGFBP2, C1orf56, POLR2J3, BBOF1, ENO1, TRMT9B, ZNF607, FKBP1A, RAB33A, HLA-DQA2, ADGRE1, GPR183, CLDN2, CETP, NR4A3, C5orf46, POU5F1, ZNF208, IL23R, C11orf21, MS4A4A, LAMTOR4, RNF125, CAVIN1, PLPP3, RAB7B, MUCL3, PDGFRA, BTNL3, ARID5B, SCRG1, MS4A8, BRICD5, ASCL2, FMO2, MAL2, MROH8, WNT11, RAPGEFL1, CAGE1, POGLUT2, CXCR4, IFI6, LTF, GRB7, CMTM2, SYPL2, RORB, ZNF575, TCEAL7, TBX6, ITGA11, KCTD12, GHRHR, ENTPD8, EMCN, DNAH17, GJC1, FABP5, SLIT1, HECTD2, PDE1A, EVI2B, ARL6IP1, NPTXR, UACA, TTC39A, TNFRSF4, ORM2, TESC, ISLR, GZMA, CHADL, HLA-DRB5, ADAMDEC1, EBI3, COL14A1, PIP5K1B, CALHM6, RNASET2, MXRA8, PGR, APOE, SLAMF9, PGAM2, SNCAIP, SLC22A7, S1PR1, CXCL14, BIRC5, WDR97, ITIH5, MTBP, BCL2L14, ZNF239, INTS6, CD4, MFSD2B, RGS13, TXN, HIGD1B, COL27A1, PDGFRB, IGLL5, AMPD1, MT-CO3, LY86, MAP3K8, CTHRC1, GADD45G, PKP3, FDPS, CD79B, IL12RB2, CXCR6, AP1S2, FXYD2, ITIH2, MX1, DLGAP5, EGFLAM, ARC, GASK1B, SLC38A11, COL23A1, FTL, TNFRSF17, IRF4, MYOZ3, RSAD2, BHMT, CCDC183, PSD, ADAMTS1, LHFPL6, CH25H, NUP62CL, HES1, HSD11B1, IL7, CHSY3, CAV1, GLIPR1, GPR84, PTGS2, MPEG1, ANGPTL8, KDR, MARK1, DKK2, ATP8A1, MAP3K9, CD86, DUSP2, GPM6A, CD209, CORO1A, PDE3B, TUBA1A, CKS2, IGL, SPEF1, MAP1B, ICAM5, TBC1D10C, PDE4C, IL4I1, PPIAL4G, SLPI, HSPA12B, SLC25A37, TCP11L2, MS4A1, CLTB, BICC1, GBP1, ZNF165, PPP1R15A, PMEL, EPAS1, ITPKA, CLEC7A, SNCG, OASL, VWA1, KCNJ8, GALNT15, LEAP2, ADM2, SPINK2, H2BC26, HSPH1, IPCEF1, HPGDS, DYRK3, ABCA8, FCGBP, IVNS1ABP, GUCY1A1, FCRL3, RHOJ, CDC42, INKA2, KLRF1, VCAN, TGFBI, ICOS, HSPA1A, SLC2A12, GALNT8, CCR6, MT-ND6, MARCO, XBP1, GPLD1, MMP11, EXOC3L2, CCN5, ALDH1A3, SAT1, GAL3ST1, CTF1, ZNF490, DEPP1, ZNF135, TSPAN1, HSD17B6, FANK1, COL4A3, BATF, YPEL5, CIDEC, NME8, TBX2, TBCEL, NRP1, MEF2C, TNFRSF13B, GPAT2, NCF2, DLL4, TPM1, STK17B, BCAM, CAP2, PLK4, TNFRSF12A, BMX, AGR2, FBLN2, IFI30, EVL, TNNT1, LMOD1, TIGD3, NFIB, CD79A, BTNL9, ARHGDIB, TNC, ADAM19, CHST3, DMTN, GSTA2, FGL2, FXYD6, TIPE3, CD69, IFITM3, DYNLT5, OLFML3, MPZ, FGD3, CHI3L2, IL23A, MT-CO2, SUMO4, NEXN, SELENOM, RBFOX3, CTSB, MGP, ERCC6L, CRX, PEG10, SORCS2, PPP1R14A, IGFBP3, NPR1, NCF1, SUSD2, SMIM10L2B, TMC5, NHLRC4, ARID5A, TMIGD3, MT-ND4L, NID1, MYO1F, BTLA, PRSS21, ITPKB, PAPPA, TNFSF14, IGFBP2, KCNJ5, GPX3, BIK, VCAM1, RASSF5, PRKCB, IER3, GAS1, CGREF1, MT-ND2, PTPN20, SMPD3, APP, COL4A2, CD74, PRSS35, B3GNT7, CDA, CD8B, LAMA2, CCL19, GPX1, GNLY, KIR3DL2, EPCAM, BBS5, VSIG4, CYP2A7, FSTL1
